Paper: PMC8773420
Source: Rummagene, which extracts columns of genes from supplementary tables. Genes are given as human symbols even where the study used another organism, and not in the table's order.

Column: biomedicines-10-00148.nxml--Gene_Symbol
Caption: 452 differentially expressed genes (Table S2) were related to hemostatic pathways according to REACTOME (**Table 5**)  Within each TCGA category, differentially expressed genes between patients with venous thromboembolism and controls that were associated to hemostatic pathways according to REACTOME software. Fold change quantifies differences in gene expression when comparing thrombotic patients respecting to controls. p-value indicates significance grade of gene expression differences between thrombotic cases and controls. Column on the right shows specific pathways related to hemostasis to which genes are associated, according to REACTOME software0.046IGHA1IGHA2IGKV1-17IGKV1-33IGKV3-20IGLC3IGLC6IGLC1; IGLC2; IGLV3-1IGLV2-18JCHAINPPP2R1B0.038LRRC16A0.003HBDIGLV10-54KIF25GNAQRAP1B0.008EHD1HIST2H3A; HIST2H3CIGKV3D-20KIF15KIF18AKIF20AKIF22KIF23KIF27NHLRC2ACP1
Genes (14): SDCBP SAA1 MAGEB16 CDC45 CCDC169 CRELD1 RIPPLY3 PRKD3 TRMT61A ARL11 PLA2G6 EPS8 CRYGN KCNH8
